Paper: PMC7986008
Source: Rummagene, which extracts columns of genes from supplementary tables. Genes are given as human symbols even where the study used another organism, and not in the table's order.

Column: Supplementary_Data2.xlsx-Sheet1-Unnamed_1
Caption: trans-targets were predicted. As a result, 52 cis-regulated targets were obtained from 44 DELs (**Table SI**)  Supporting Data
Genes (50): MOK, SCD, PIKFYVE, PCSK2, SMYD5, WDR20, AHI1, PKD1, SYNPO, MYOZ3, DLX2, TRPM1, TAF15, CDK14, ABCA1, PCM1, NRDC, SPINK4, RNF20, RPL14, ANXA4, AHR, TGM2, TMEM165, DCHS2, TCP11L1, DNAAF9, FTO, BAG1, ADRA1A, ITGB2, ANAPC1, AQP12B, MCM8, RSRP1, RC3H2, DRAM2, RBM23, MAPT, PRMT5, PTH2R, TSC2, RTCA, MYADM, PRADC1, TPP2, CAMK1D, TDG, LINS1, GMCL1

Column: Supplementary_Data3.xlsx-Sheet1-Unnamed_1
Caption: trans-regulated targets (111 overlaps among all 497 rows) were predicted from only 12 DELs (**Table SII**)  Supporting Data
Genes (359): PGPEP1, SNTB2, THAP5, UBOX5, TSPAN14, AXL, SLC26A4, TRIM65, METTL21A, TLR10, IFIT3, IKZF3, ARHGAP26, KREMEN1, MIDEAS, OR7D2, COA7, APOL1, BMAL2, ARHGAP45, ME2, FBXL20, GDPD1, PTK6, DFFA, ZNF114, AP1S3, LILRB3, UBIAD1, PNPO, ERAP2, DCAF16, FAM161A, CLN8, CYP51A1, PEX13, KIF3A, WDR45, TTC39C, GOLGA8K, AKR1D1, ENTPD4, ZNF529, PGAM5, KCNH6, LRRC58, GAMT, ACSL6, UGGT1, RTCA, PPIL6, LYRM7, NUAK2, NMT2, UBE2G2, ZNF451, DIS3L, LIX1L, APOBEC3A, GALNT4, SLC35B4, AFG2A, OPRM1, CCL5, RNF41, CBX5, ZNF106, HOMEZ, VSIG1, AK1, NKD1, NOL9, TONSL, STRIP2, GLTP, BRIP1, SMG1, RPL36A, TIPE1, TIGAR, GK5, MTFMT, ZNF454, SGTB, BTN3A2, ORAI2, PHACTR4, FOXK1, LRRC27, MBOAT1, TPM3, TMEM213, SGSM1, ZRANB3, ZKSCAN1, IRF1, CPT1A, PLXDC1, DCTN5, ATG14, GBP4, SGPP2, TADA3, PDE4C, GOLGA8N, BIVM, SLC25A15, RAB3B, GOLGA8O, RNF157, CAMK1D, IFT38, ZNF665, LSG1, RUBCN, DGKH, SPRED1, GOLGA8M, CAMK2G, FBXL18, CRX, GPI, HIP1, CABP4, AP5B1, DTX3L, CIAO1, IDO1, GRM6, TMEM130, SERPINB9, LRRC28, RBM43, ATP6V0A2, REL, PCLAF, ABL2, CLCC1, RBBP5, GARRE1, PGM2L1, PAG1, SNAP29, GATD1, RLIM, IDS, MTCL3, ICA1L, RBMS2, P3H4, DNAJC21, DTD2, C17orf75, ISG20L2, POFUT1, SPPL3, IRGQ, HOOK3, GOLGA8H, ZNF530, MICB, TSNAX, RNF14, LETM1, CASTOR2, KIF18B, NMNAT1, LPP, EEF2K, AK3, SLC14A2, HMGB1, PSTPIP2, BORCS7, DSG2, GARIN1A, SLC43A2, DESI1, RASGRP4, TRMT2B, DBT, L1TD1, PLEKHB2, KIAA0408, POC1B-GALNT4, POGLUT3, RRP7A, GSDMA, MRPL30, LINS1, SFXN1, CEP68, ZNF554, MTMR9, GOLGA2, C11orf58, FUT3, ST8SIA4, CCR6, ARPIN-AP3S2, PPP1R12B, CD99, PDE6A, CHP1, ZNF124, FZD3, BCDIN3D, TMF1, AP4S1, MANEAL, KIF1C, TOX4, PLCXD1, PIPOX, SPTLC2, POLH, ZNF793, CRPPA, ELAPOR1, LIMS1, NLRP12, SLC31A1, GAS2L3, FMN1, KCNJ5, ANKRD62, RD3, CD109, ZNF655, DCAF10, FBLIM1, ECE1, VPS53, TBC1D24, SUGP2, MEAF6, TAF8, TRIM58, TERF2, COPA, UBN2, TBC1D15, MGAT4A, CCL22, AP3S2, TUFT1, SEMA3E, PCDH11Y, GIPR, LYZ, TCF7, ZHX3, NRIP3, SLC6A4, ALDH1B1, VSTM4, AGMO, SHROOM1, MOB1A, GOLGA8J, QPRT, GSDMB, DPYSL5, LNPK, RBM41, ZNF543, MTG2, FUT2, GOLGA6L10, RAB21, F2R, ZNF652, SMYD4, SVOP, PIGC, ITGAX, LRRN4CL, SKA1, DSEL, MRO, WDR31, PIGR, ARFIP2, GTF2H5, SLC12A6, GOLGA6L4, GPR155, FBXO6, MDM4, ANKRD12, ANKRD16, XPNPEP3, INMT, TUBD1, REEP3, PGCKA1, CYP8B1, SPIB, SLC4A8, CHST6, TRAF3IP2, SMAD9, MS4A10, RBM3, SEMA4F, ZBTB8A, ADAT1, ZFP82, DCP1A, SCAMP1, ZNF91, TOR1AIP2, AKAP5, DCAF7, ZNF514, PNMA2, TRIM52, PDP2, ATF6, PNPT1, PLEKHG5, FAM9B, SCARF1, ARGFX, GOLGA6C, CYB5R3, PPP1R3B, NUDC, KPNA6, KCNA7, ZNF805, RUNDC1, HEATR5A, TRIM45, SBNO1, ZDHHC3, JAK3, GRK3, DSG3, GALNT15, XIAP, ZBP1, ZMAT3, GCLM, MRI1, LRAT, CD84, SPATS2L, RAB27A, MEFV, ACER3, CD82, AARD, ZNF490, PIGX, LSM11, ZNF426, GOLGA8R, LDLR

Column: mmr-23-05-12016.nxml--Trans-targets
Caption: 17 targets (some overlapped) were screened (Table IV). The corresponding DELs are listed in **Table V**  The 17 trans-targets and corresponding lncRNAsXIAPCCR6CCL5MEFVACER3OPRM1IDO1AXLTLR10RELLYZCCL22NLRP12HMGB1LDLRCAMK1DF2R
Genes (17): TLR10, AXL, HMGB1, IDO1, NLRP12, CCL22, REL, MEFV, LDLR, OPRM1, XIAP, LYZ, ACER3, CCR6, CAMK1D, CCL5, F2R
